Paper: PMC8721195
Gene lists read by software from the paper's tables and supplementary files (Rummagene). Names were converted to human gene symbols, whatever the organism studied; row order is not kept.

Column: DataSheet1.docx-1-Gene
Caption: Click here for additional data file
Genes (7): TIMP1, ULK1, ATG7, CCN2, ATG5, ATG9A, GAPDH
